Source: Rummagene, which extracts columns of genes from supplementary tables. Genes are given as human symbols even where the study used another organism, and not in the table's order.

Genes (8): DRD4, GABRB3, DRD2, DRD3, OPRM1, DRD1, SLC6A3, COMT
Column: v1.xml-Table_3-Gene

Genes (7): DRD4, SLC6A3, DRD1, DRD2, DRD3, GABRB3, COMT
Column: v1.xml-Table_4-GENE

Paper: PMC7236426
